Paper: PMC3907334
Source: Rummagene, which extracts columns of genes from supplementary tables. Genes are given as human symbols even where the study used another organism, and not in the table's order.

Column: pgen.1004102.pdf-0-Gene
Genes (27): CHMP2B, COMMD10, CTDSPL, EHBP1, FGF10, FOXP4, GATA2, GGCX, HAPLN1, IGF2R, ITGA6, JAZF1, KLF4, LDAH, LMTK2, LPCAT1, MDM4, NKX3-1, PDLIM5, PKHD1, PLOD2, RFX6, SLC22A3, TERT, TET2, THADA, ZBTB38

Column: pgen.1004102.pdf-1-Gene
Genes (24): AR, BIK, CCND1, CTBP2, DAB2IP, FGFR2, HNF1B, HOXB13, IGF2, KLF5, KLK3, KRT8, LILRA3, NCOA4, NUDT11, PACSIN2, PAWR, SPINT2, SQOR, TNRC6B, TUBA1C, VDR, VPS53, ZNF652

Column: pgen.1004102.pdf-4-Gene
Genes (29): ASNS, ATP5MC1, BAIAP2L1, BHLHA15, BMPR1B, BRI3, CALCOCO2, CCND1, CHMP2B, DDX52, ENTPD4, GATA2, IGF2R, KLK2, KLK3, KLK4, LRRFIP1, MLPH, MYC, NKX3-1, PDLIM5, PHB1, RAMP1, SEC61A1, SMARCAD1, ST3GAL5, TBC1D3, TTLL6, ZNF652
